Paper: PMC6297738
Gene lists read by software from the paper's tables and supplementary files (Rummagene). Names were converted to human gene symbols, whatever the organism studied; row order is not kept.

Column: mmr-19-01-0362.nxml--mRNA
Caption: were identified, including 16 positively associated target pairs and 26 negatively associated target pairs (**Table IV**)  A total of 42 miRNA-mRNA pairs that identified, including 16 positively associated target pairs and 26 negatively associated target pairsPDGFDPHACTR2OGTIGF2BP3NOTCH2STARD7WEE1SERINC5ASF1ARALGPS1RASA1ZNF266FKBP1ADDIT4OSBPL3HSP90B1IVNS1ABPLDHAHIF1AMARCKSBLCAPARHGAP3HSPA5ETS2PIK3C2BTESFOSSMAD3NEDD9ARAP2TTNPTGS1
Genes (32): ARAP2, ASF1A, BLCAP, CHN2, DDIT4, ETS2, FKBP1A, FOS, HIF1A, HSP90B1, HSPA5, IGF2BP3, IVNS1ABP, LDHA, MARCKS, NEDD9, NOTCH2, OGT, OSBPL3, PDGFD, PHACTR2, PIK3C2B, PTGS1, RALGPS1, RASA1, SERINC5, SMAD3, STARD7, TES, TTN, WEE1, ZNF266
